Gene lists read by software from the paper's tables and supplementary files (Rummagene). Names were converted to human gene symbols, whatever the organism studied; row order is not kept.

Genes (13): ARID1A ARID1B ARID2 BRD7 BRD9 PBRM1 PHF10 SMARCA2 SMARCA4 SMARCB1 SMARCD1 SMARCD2 SMARCD3
Column: epigenomes-06-00010.nxml--Subunit
Caption: mutations in SMARCA4, some of which are predicted to cause loss of function [16] (**Table 1**)  The first column contains the percentages of genetic alterations and, in parentheses, the total numbers of affected samples. The percentages and, in parentheses, the number of mutations/copy numbers/structural variants are shown in subsequent columns. The numbers are based on 448 samples taken from 442 melanoma patients. Subunits are listed in rank order based on number of genetic alterations. * indicate one sample with multiple genetic alterations and ** indicate two samples with additional alterations. The data was analyzed using the cBioportal tool [71,72]ARID2SMARCA4ARID1ASMARCA2ARID1BBRD9PBRM1SMARCC2BICRALSMARCC1ACTL6BBRD7DPF2ACTBSMARCD3SMARCD2PHF10SMARCD1DPF3BCL7CBICRASMARCB1ACTL6ADPF1SS18SMARCE1BCL7BBCL7A

Paper: PMC8947417
